Paper: PMC11912934
Gene lists read by software from the paper's tables and supplementary files (Rummagene). Names were converted to human gene symbols, whatever the organism studied; row order is not kept.

Column: ccid-18-579.nxml-Table_2-Trait_1
Genes (23): AXIN1, CCL11, CCL13, CCL19, CCL2, CCL23, CCL28, CD274, CSF1, CX3CL1, CXCL10, CXCL6, DNER, FGF19, IFNG, IL2RB, IL6, LIF, NGF, S100A12, TNF, TNFSF12, TSLP
